Paper: PMC10306397
Gene lists read by software from the paper's tables and supplementary files (Rummagene). Names were converted to human gene symbols, whatever the organism studied; row order is not kept.

Column: kfad043_supplementary_data.docx-0-Target
Caption: Super Bright 436 CD27, PE-Cy5 CD38, BV785 CD138, BUV395 CD45, and Live/Dead Blue (see **Supplementary Table 1**)  Click here for additional data file
Genes (7): PTPRC, CD38, SDC1, FCER2, CD27, CD19, SPN
